Paper: PMC6363966
Source: Rummagene, which extracts columns of genes from supplementary tables. Genes are given as human symbols even where the study used another organism, and not in the table's order.

Column: mmc7.xlsx-Sheet1-Unnamed_2
Caption: See also Figure S6 and Tables S2, S3, and **S7**  Table S7. Stemness-Related Genes Up- or Downregulated in BR16 and BRx50 as a Result of a 17-Day Treatment with 20 nM of Digitoxin or Ouabain, Related to Figure 6
Genes (301): AHR, AHRR, ALX1, ALX3, ALX4, AR, ARID3B, ARID3C, ARID5B, ARNT, ARNT2, ARX, ASCL1, ASPSCR1, ATF1, ATF2, ATF3, ATF7, BHLHE40, BHLHE41, BMAL1, BMAL2, BORCS8-MEF2B, CDX1, CDX2, CDX4, CEBPA, CEBPB, CEBPD, CEBPE, CEBPG, CERS2, CERS3, CERS4, CERS5, CERS6, CLOCK, CREB1, CREB3L1, CREB3L2, CREM, CRX, DBP, DBX1, DBX2, DDIT3, DLX3, DLX4, DLX5, DMRT1, DMRT3, DMRTA2, DMRTC2, E2F1, E2F2, E2F3, E2F4, E2F5, E2F6, E2F7, E2F8, EHF, ELF1, ELF2, ELF3, ELF4, ELF5, ELK1, ELK3, ELK4, EN2, ERF, ERG, ESX1, ETS1, ETS2, ETV1, ETV2, ETV3, ETV4, ETV5, ETV6, ETV7, FEV, FLI1, FOXA1, FOXA3, FOXM1, FOXO1, GABPA, GABPB1, GATA1, GATA2, GATA3, GATA4, GATA5, GATA6, GBX2, GMEB2, GSX1, GSX2, HAND1, HAND2, HBP1, HES4, HES6, HESX1, HEY1, HEY2, HEYL, HIF1A, HLF, HLX, HMGA1, HMGA2, HMGB2, HMGB3, HMX1, HMX3, HNF1A, HNF1B, HOXA1, HOXA10, HOXA13, HOXA4, HOXA7, HOXA9, HOXB3, HOXB4, HOXB5, HOXB7, HOXB8, HOXC10, HOXC11, HOXC4, HOXC5, HOXC8, HOXD11, HOXD13, HOXD4, HSF1, HSF2, HSF4, ID1, IRF1, IRF2, IRF3, IRF4, IRF5, IRF6, IRF7, IRF8, IRF9, ISL2, LBX2, LHX1, LHX3, LHX5, LHX8, LHX9, LMX1A, LMX1B, MAX, MEF2A, MEF2B, MEF2C, MEF2D, MEIS1, MEOX2, MITF, MIXL1, MLXIPL, MNT, MNX1, MSX1, MXD1, MXD3, MXD4, MXI1, MYB, MYBL1, MYBL2, MYC, MYCN, MYF5, MYF6, MYOD1, MYOG, NF1, NFIL3, NFKB2, NFYA, NFYB, NFYC, NHLH1, NKX1-2, NKX6-1, NKX6-2, NKX6-3, NOBOX, NPAS2, NR2C2, NR2F1, NR2F2, NR3C1, NR3C2, NRF1, OLIG1, OLIG2, OTP, PAX4, PAX7, PBX1, PBX3, PDX1, PGR, PHOX2B, POLE3, POLE4, POLR2A, POU2F1, POU3F2, POU5F1, PRDM1, PRDM2, PROP1, PRRX1, PRRX2, QSOX1, RAX, RAX2, RFX1, RFX2, RFX3, RFX4, RFX6, RFX8, RHOXF2, RHOXF2B, SHOX, SHOX2, SIN3A, SMAD1, SMAD4, SNAPC4, SOX10, SOX14, SOX15, SOX18, SOX2, SOX21, SOX3, SOX4, SOX5, SOX7, SOX8, SOX9, SPDEF, SPI1, SPIB, SPIC, SRY, SSRP1, STAT1, STAT2, STAT3, STAT4, TAF1, TAL1, TAL2, TBP, TCF12, TCF3, TCF4, TEF, TFAP2A, TFAP2B, TFAP2C, TFDP1, TFE3, TFEB, TGIF1, TGIF2, TGIF2LX, TGIF2LY, TLX1, TLX2, TLX3, UBTF, UNCX, USF2, VDR, VENTX, VSX1, YBX1, YOD1, YY1, YY2, ZNF250, ZNF683, ZSCAN10

Column: mmc4.xlsx-Sheet1-Unnamed_1
Caption: no co-expression modules were found to be significantly enriched in single CTCs (Figure 3B; **Table S4**)  Table S4. WGCNA of Genes (≥3 TPM Counts) Significantly Enriched (p < 0.05) in Patient- and Xenograft-Derived CTC Clusters, Xenograft-Derived Single CTCs, as well as Stemness-Related Genes in Patient- and Xenograft-Derived CTCs, Related to Figures 3 and 4
Genes (409): ABHD4, ACADVL, ADAM10, ADI1, AGPAT3, AK3, AKIRIN1, AKIRIN2, AMD1, ANAPC5, ANKLE2, ANO10, ANO6, ANXA11, ANXA7, AP1S1, AP5S1, APP, ARAF, ARF3, ARL6IP5, ARMC8, ARMCX6, ARPC5, ARSA, ASAH1, ATF7IP, ATP6V0E1, ATP6V1B2, ATP6V1E1, ATP9A, B4GALT1, BACC1, BBIP1, BCAP29, BCL2L1, BCR, BECN1, BET1, BEX4, BID, BIRC2, BLTP3A, BNIP2, BNIP3L, BROX, BSCL2, C6orf62, CALCOCO1, CAMTA1, CAP1, CAPN1, CAPNS1, CAPZA1, CAPZA2, CARD19, CASP2, CASP3, CCNI, CCPG1, CCSAP, CD151, CD47, CD55, CD82, CD9, CDC42SE2, CDK2AP2, CDK6, CDKN1A, CDS2, CDYL, CFLAR, CGGBP1, CHD9, CHFR, CHMP1B, CHMP6, CIMIP2A, CLCN3, CLIC4, CMAS, CNN2, CNOT9, CNPPD1, CNPY3, CNTD1, COMMD7, CORO1C, COX7A2L, CPEB4, CRKL, CSRP1, CSTPP1, CTNS, CTSA, CUL4B, CYB5R3, CYTH2, DAG1, DAPP1, DBNL, DDX6, DGKD, DIMT1, DNAJB6, DNM1L, DPCD, DR1, EAF1, ECE1, EFTUD2, EHD1, EIF1B, EIF4EBP2, ELF1, EMC3, ENTREP3, EPS15, ERBIN, ERICH1, EXOSC4, FAM13B, FAM234A, FBRS, FBRSL1, FBXO7, FBXW5, FIS1, FKBP8, FLII, FLOT2, FYRD1, G3BP2, GALNT1, GAPVD1, GATAD2A, GCLM, GLUL, GNA13, GNAQ, GNL3L, GPATCH2L, GRB2, GSN, GSTK1, GUCD1, GUCY1A1, H2AC6, H3-3A, HDAC1, HEATR1, HEXIM1, HIPK3, HK1, HNRNPLL, HOMER2, HOOK3, HPCAL1, HSF1, IDS, IL6ST, INPPL1, ISCA1, ITFG1, ITGB1, ITGB5, ITPRID2, JAK1, JARID2, JKAMP, KCTD20, KIDINS220, KLF3, KLHDC3, LASP1, LDLRAP1, LEPROT, LGALS8, LIPH, LMNA, LRP10, LRRFIP2, LSM1, LSM14A, LTAP1, LYPLA2, LYPLAL1, MACF1, MAGED2, MAP2K2, MAP4K5, MAPK6, MAT2B, MAVS, MBD6, MCU, MCUR1, MECP2, METTL22, MFN2, MICU1, MINK1, MLEC, MOB1A, MOB2, MON1B, MPST, MRTFA, MTMR12, MTPN, MYH9, NAA60, NBAS, NBEAL2, NCOA2, NCOA4, NDOR1, NDST1, NDUFA5, NDUFAF3, NDUFB9, NEK7, NINJ1, NME4, NOSIP, NRAS, NT5C3A, NUDT21, OPA1, ORMDL3, OSBPL8, OSTF1, PACS1, PACSIN2, PARD3, PBXIP1, PCIF1, PCMT1, PCMTD1, PDCD10, PDLIM1, PDPR, PEDS1, PEDS1-UBE2V1, PGD, PHF20L1, PI4KA, PKIG, PLEKHB2, PNKD, POLR2E, PPP1CA, PPP2R2D, PPP3R1, PPP4R3B, PRKACB, PRKAR1A, PRMT2, PSMA6, PTBP1, PTEN, PTPA, PTPN1, PTPN12, PTTG1IP, PYCR2, PYGB, R3HDM4, RAB10, RAB11A, RAB11B, RAB13, RAB1A, RAB27B, RAB30, RAB4A, RAB8A, RABAC1, RABGEF1, RAD23B, RAD9A, RALBP1, RAP1B, RAP2B, RBBP7, RBX1, RC3H2, RHEB, RHOC, RIOK3, RNF10, RNF24, RNF5, RNH1, ROCK1, ROCK2, RPS6KB2, RYBP, SAP18, SAT1, SCO2, SDC4, SECISBP2, SELENOT, SERINC1, SERINC3, SH3BP5L, SHKBP1, SIAH2, SLC30A5, SLC37A1, SLC44A1, SLC44A2, SLMAP, SMAD2, SNAP23, SNN, SNRPN, SNURF, SNX19, SNX3, SORD, SORT1, SP2, SPATA21, SPNS1, SQSTM1, SRSF11, STAT3, STIM1, STX1A, STXBP2, SUMO3, SUPT4H1, SZRD1, TAF11, TAOK3, TAX1BP3, TBC1D14, TCTA, TERF2IP, TGOLN2, TLK1, TM2D2, TMEM185A, TMEM230, TMEM50A, TMEM63A, TNPO2, TOP1, TPM1, TPM4, TPP1, TPP2, TRAPPC1, TRIM24, TRIM35, TSC22D1, TSC22D3, TSC22D4, TSPAN14, TSPAN9, TUBA1C, TUBB4B, TWF2, TYMP, TZMP1, UBA1, UBAC1, UBAC2, UBC, UBE2D3, UBE2E3, UBL4A, UBXN2A, UIMC1, UQCRH, UQCRHL, UROD, VAMP7, VAPA, VASP, VCL, VDAC3, VDR, VPS28, VPS37B, VPS39, WASF2, WBP1, WBP2, WNK1, WWP1, XPNPEP1, YBX1, YPEL5, YWHAG, YWHAH, YWHAQ, YY1, ZC3H7A, ZCCHC17, ZDHHC12, ZFAND3, ZFR, ZNF24, ZNF33A, ZYX

Column: mmc4.xlsx-Sheet1-Unnamed_3
Genes (137): ABCB10, ABHD15, ANKRD9, ARAP2, ARHGAP33, ASAP2, ATAD2, ATRIP, BLM, BRPF1, C1QL1, C1QTNF2, CA2, CAMK2N2, CBX7, CCDC74B, CDC34, CENPH, CHEK2, CHPT1, CLN6, CNIH2, COQ2, DEK, DONSON, DOT1L, DTL, DYRK1A, E2F1, E2F2, EDC4, ERCC2, EXO1, F8A1, FAM111B, FAM185A, FBLN7, FKBPL, FUT4, GALNT16, GINS2, GLI3, GNRH2, GPR137C, H1-10, H1-3, H1-5, H2AC16, H2AC20, H4C5, HAUS5, HAUS7, HDAC4, HNRNPAB, HPSE, HRAS, ING2, ITGA2B, JUND, KAZALD1, KCNJ14, KIAA2013, KLF11, KLHL25, LHX4, LIG1, LYPD5, MARK1, MCAM, MCIDAS, MCM3, MIER2, MIS18A, NRM, NUP155, NUP58, OGN, OVOL3, OXCT1, PAK6, PAQR4, PHF13, PHRF1, PIP4P1, PITPNC1, PKN3, POLA2, POLD3, POU5F1, PPP2R3B, PRADC1, PRRG4, PRSS53, RAB11FIP5, RABEP1, RAD54B, RBM17, RECQL4, RFC2, RFC4, RNF126, RNF157, RP9, SAC3D1, SAMD1, SCN1A, SLC25A19, SLC25A40, SLC27A2, SLC39A8, SMCHD1, SMIM13, SPEN, SUV39H2, TEDC2, THOC3, TIMELESS, TIMM21, TLCD3A, TMCC2, TMEM143, TMEM201, TMSB15A, TONSL, TOP3B, TP73, TTF2, TUBGCP3, UHRF1, USP31, VWA5B2, WDR90, XRCC3, ZIC2, ZNF440, ZNF530, ZNF77

Column: mmc4.xlsx-Sheet1-Unnamed_4
Genes (325): AARSD1, ABL1, ADAM9, ADAT3, ADI1, AK1, AK3, ALDH1B1, ALDH3A2, ALG2, AMFR, AMOTL2, AMZ2, ANKFY1, ANKMY2, ANKRD13C, ANKRD13D, ANO6, APBB2, APTX, ARAF, ARFGAP3, ARHGAP45, ARHGEF18, ARL2BP, ARMC6, ASB6, ASL, ASNSD1, ATXN1L, B3GNT9, BCAT2, BCL10, BID, BRMS1L, BTN2A1, C19orf44, C1QBP, C3orf38, CACUL1, CARD10, CD82, CDK17, CDK9, CFAP73, CHERP, CHMP1A, CHMP6, CHPF2, CHTF8, CLCC1, CLCN7, CLP1, CMC1, CMPK1, COA8, COG4, COMMD9, COPS3, COPS7A, CPSF4, CRCP, CSTF1, CTNNBIP1, CTNS, CUL5, CXorf38, DCAF10, DCP1A, DDAH1, DDX28, DDX54, DDX6, DEAF1, DERA, DHRS7B, DHX32, DMAC2, DNAJC5, DPH1, DUS3L, DUSP11, DUSP3, E2F4, EHD4, ELAVL1, EMC1, EMC6, EMC8, ENTR1, ERI3, ESYT1, ETS2, EXOC1, EXOSC5, FADD, FAM204A, FAM234A, FAM43A, FBXO21, FDX1, FDX2, FKBP15, FZD6, GADD45GIP1, GCDH, GLOD4, GLTP, GNE, GOPC, GPS2, GTF2F2, HAS3, HDAC2, HERPUD1, HERPUD2, HIBADH, HPS1, HSDL1, HYOU1, INPP1, IP6K2, ISCA1, ITFG1, ITPA, ITPR3, JADE2, KCNN4, KCTD5, KDM4B, KDSR, KIF1B, KIFBP, KLF2, KLHL7, LETM1, LRCH4, LRRC8A, LSM7, LYRM4, MAFF, MALL, MAP1LC3B, MAP1LC3B2, MAPK14, MAPKAPK5, MARVELD1, MCOLN1, MCUR1, MELTF, METTL26, MFF, MIEF1, MMP24, MMP24OS, MPST, MRGBP, MRPL17, MRPS10, MRPS2, MRPS30, MTMR14, MVB12A, MYL9, MYO10, NAA30, NACC2, NAE1, NELFB, NFYA, NINL, NME7, NOSIP, NQO2, NSMCE4A, NT5C3A, NT5C3B, NTMT1, NUDT14, NUDT3, NUP188, NXT1, OVCA2, PANX1, PCID2, PDE12, PEPD, PGLS, PIGQ, PIN1, PLTP, PNRC1, POFUT1, POLE3, POLE4, POLG, POLR3GL, POP7, PPIF, PPIL1, PRAF2, PRKRA, PRXL2B, PSIP1, PSME3IP1, PTGES3L-AARSD1, PTPN9, PTPRN2, PTS, QDPR, QNG1, QSOX2, R3HCC1, RAB11B, RAB8A, RAD54L2, RALY, RAP2B, RAP2C, RASA3, RAVER1, RBM15B, RDX, REST, RNF138, RNF26, RPA1, RPUSD1, RRP1, RRP1B, RRP7A, RSPRY1, RTL8C, SAMHD1, SBF2, SCOC, SEC24B, SETD7, SF3A1, SH3BP2, SIAH1, SIGMAR1, SIKE1, SIN3B, SIRAL2, SIX4, SLBP, SLC2A1, SLC30A1, SLC35B2, SLC35E4, SLC37A2, SLF2, SMAGP, SMIM12, SNF8, SNX12, SNX21, SP100, SPIN1, SPSB1, SRM, SRSF8, STARD3NL, STX10, STYX, SUMO3, SUN2, SUPT20H, TBC1D2, TBCC, TCF3, TCF7L2, TERF2IP, TEX264, TGIF2, TIMM29, TIPRL, TMED5, TMEM245, TMEM33, TMX1, TMX4, TPP1, TPST2, TRABD, TRIM47, TRIM65, TRIOBP, TRUB2, TSC22D3, TSPAN14, TSPAN5, TSSC4, TTI1, TULP3, TUSC3, TWSG1, UBE3A, UBLCP1, UBN1, UFL1, USB1, USP22, USP33, VPS11, VPS4A, WARS1, WASF2, WDFY1, WDR41, WIPI2, WIZ, XTBD1, YARS2, YES1, YOD1, YWHAG, ZCCHC17, ZDHHC16, ZGPAT, ZNF592, ZNF770, ZPR1, ZYX

Column: mmc4.xlsx-Sheet1-Unnamed_5
Genes (670): AAAS, AARS2, ABLIM2, ACER3, ACTR8, ACTRT3, AFG3L2, AFMID, AKIRIN2, ALKBH4, ALYREF, AMDHD2, AMIGO3, ANKRD18A, ANLN, ANP32E, AP4B1, APOBEC3B, APOBEC3F, ARHGAP11A, ARHGAP11B, ARHGAP19, ARHGEF39, ARID5A, ARL6IP1, ARTN, ASCC2, ASF1B, ASPM, ATAD3A, ATAD5, ATG5, ATP13A1, ATP6V0A2, ATRNL1, AURKA, AURKB, BANP, BARD1, BCL2L12, BIRC5, BLTP3B, BMPR1A, BORA, BORCS6, BRCA1, BRCA2, BRICD5, BRIP1, BTBD7, BTRC, BUB1, BUB1B, C18orf54, C21orf58, C2CD3, C2orf69, C4orf46, C5orf34, C9orf40, CARD8, CASP8AP2, CBFB, CBX1, CCDC117, CCDC138, CCDC150, CCDC163, CCDC18, CCDC34, CCDC77, CCHCR1, CCNA2, CCNB1, CCNB2, CCNF, CCNG1, CDC20, CDC25A, CDC25B, CDC25C, CDC45, CDC6, CDCA2, CDCA3, CDCA4, CDCA5, CDCA8, CDIN1, CDK1, CDK5RAP2, CDKN2C, CDKN2D, CDKN3, CDSN, CDT1, CENPA, CENPE, CENPF, CENPI, CENPK, CENPL, CENPM, CENPN, CENPO, CENPP, CENPQ, CENPS-CORT, CENPT, CENPU, CENPW, CEP128, CEP152, CEP295, CEP43, CEP55, CEP57, CEP57L1, CEP72, CEP76, CEP78, CEP85, CEP89, CFAP20, CFAP20DC, CGAS, CHAF1A, CHRNA3, CHRNA5, CHTF18, CHUK, CIP2A, CIT, CIZ1, CKAP2, CKAP2L, CKAP5, CKS1B, CKS2, CLSPN, CMC2, CNOT10, CNOT4, CNPY4, CNTRL, COA1, COL15A1, COPS8, COQ3, CORO2B, CPAP, CRKL, CRLF3, CROT, CSE1L, CSNK2A2, CTPS1, CTR9, DAZAP1, DBF4, DBF4B, DCAF15, DCAF7, DCK, DCLRE1B, DCP2, DDIAS, DDX11, DDX39A, DENND5B, DEPDC1, DEPDC1B, DFFB, DHFR, DIAPH1, DIAPH3, DLGAP5, DNA2, DNAAF3, DNAAF5, DNAJB5, DNMT3B, DSCC1, DSN1, DTYMK, DYNLT4, E2F7, E2F8, ECD, ECSIT, ECT2, EED, EEF1AKMT2, EEIG2, EFCAB11, EFEMP2, ELL, ENOSF1, EP400, EPG5, EPHB2, ERCC6L, ERI1, ERN2, ESCO2, ESPL1, EXO5, EXOSC8, EXOSC9, EZH2, FAABTP, FAAP24, FAM111A, FAM24B, FAM50A, FANCA, FANCB, FANCD2, FANCG, FANCI, FANCM, FBL, FBXL3, FBXO10, FBXO43, FBXO5, FEN1, FERRY3, FGFR1OP2, FHL3, FIP1L1, FIRRM, FKBP5, FOXM1, FXR2, FZD2, G2E3, GAS2L3, GCOM1, GEN1, GINS1, GINS3, GINS4, GMNN, GNA13, GNB3, GNG13, GNRH1, GORAB, GOT1, GPN3, GPR19, GPR3, GPSM2, GRK6, GRPEL1, GSTCD, GTF2A1, GTSE1, H1-4, H2AC12, H2AC14, H2AC17, H2AC4, H2AX, H2AZ1, H2AZ2, H2BC15, H2BC17, H2BC18, H3C1, H3C2, H4C3, HASPIN, HAUS3, HAUS6, HAUS8, HDAC9, HELLS, HIC2, HIRIP3, HJURP, HMG20A, HMGB2, HMGN2, HMMR, HNRNPUL2, HOXB9, HP1BP3, HPS4, HROB, HSPA4L, HYLS1, IFT25, IFT74, IGFLR1, IL37, ILKAP, INCENP, ING1, INTS9, IQGAP3, ITGB3BP, IVNS1ABP, KANSL3, KAT2B, KATNA1, KATNAL1, KBTBD2, KIAA0586, KIF11, KIF14, KIF15, KIF18A, KIF18B, KIF20A, KIF20B, KIF22, KIF23, KIF2C, KIF4A, KIF4B, KIFC1, KLHL8, KNL1, KNSTRN, KNTC1, KPNA2, LCTL, LETMD1, LIN54, LIN9, LMNB1, LMNB2, LMO4, LMOD1, LRR1, LRRC20, LSM3, LSM4, LTB, LYSMD4, MAD2L1, MAD2L2, MAGOH, MASTL, MCM10, MCM8, MCMDC2, MCUB, MDFIC, MEIOC, MEIS1, MELK, MEPCE, METTL4, METTL6, MGME1, MIS12, MIS18BP1, MITF, MKI67, MND1, MNS1, MPHOSPH9, MPV17L2, MRE11, MRM3, MSL3, MTA2, MTBP, MTFR2, MTURN, MYBL2, MYH11, MZT1, NAIF1, NAV1, NBL1, NCAPD2, NCAPD3, NCAPG, NCAPG2, NCAPH, NCBP3, NDC1, NDC80, NDE1, NEDD1, NEIL3, NEK2, NELFA, NEMP1, NEURL1B, NFKBIL1, NHEJ1, NHLRC2, NIBAN1, NMU, NOA1, NOC4L, NOP53, NPAT, NR1I3, NRF1, NRROS, NSD2, NUAK1, NUCLEOLIN, NUDT1, NUF2, NUP107, NUP35, NUP50, NUP88, NUP93, NUSAP1, ODF2, OIP5, ORC1, ORC6, OSTM1, PANK2, PARPBP, PBDC1, PBK, PCLAF, PCM1, PDCD2, PDE8A, PER3, PGAP1, PHF19, PHF5A, PHF7, PHGDH, PHIP, PI4K2B, PIF1, PIGK, PIM2, PIMREG, PINX1, PKMYT1, PLAA, PLCH2, PLK1, PLK4, PLOD2, PMCH, POC1A, POLH, POLL, POLQ, POLR1B, POLR2M, POM121, POM121C, POMZP3, PPIH, PPM1M, PRC1, PRELID2, PRIM2, PRIMPOL, PRR11, PRR14L, PRTFDC1, PSMG1, PSRC1, PTAR1, PTCD1, PTGR3, PTMA, PTPDC1, PTPN23, PTTG1, PTTG2, PVR, QRICH1, QRSL1, QTGAL, RACGAP1, RAD51, RAD51AP1, RAD51C, RAD54L, RANGAP1, RAPGEF2, RASL11B, RASSF1, RB1, RBBP5, RBM15, RBSN, RCC1, RCCD1, REEP4, REV3L, RFC3, RFT1, RFWD3, RFX5, RGS12, RGS3, RHEBL1, RHNO1, RNASEH2A, RNASEH2B, RNF144A, RNF146, RNF169, RNF34, RNF4, RNFT2, RNPS1, RP2, RPA2, RPGRIP1L, RRM1, RRM2, RSBN1L, RTKN2, RTN4IP1, RTTN, RUMY1, RUMY2, SACK1D, SAE1, SAP30, SAPCD2, SASS6, SBF1, SCLT1, SCLY, SCMH1, SEPHS1, SESN1, SGO1, SGO2, SHCBP1, SKA1, SKA3, SLC10A3, SLC19A2, SLC35D1, SLC43A3, SLC68A1, SLC6A16, SLC7A1, SLFN12, SLX4, SMC2, SMC4, SMTN, SMYD4, SNRNP25, SNRNP48, SOAT1, SOD2, SP4, SPAG5, SPC24, SPC25, SPDL1, SPIN4, SRD5A1, SRGAP2, SRSF10, STIL, STIMATE, STK17B, STMN1, STRIP1, STT3B, SUV39H1, TACC3, TAF3, TAF5, TBC1D1, TBC1D12, TBC1D31, TCEA2, TCF19, TCF7, TCOF1, TDP1, TEDC1, TENT4B, TEX10, TEX30, THADA, THAP1, THAP11, TICRR, TIPE1, TK1, TLDC2, TMPO, TMT1A, TNPO2, TOE1, TOMM40L, TOP2A, TP53I13, TPGS2, TPX2, TRAF2, TRAIP, TRIM59, TRIP13, TRMT11, TROAP, TSKU, TTK, TTL, TUBA1B, TUBA1C, TUBB, TUBB4B, TXNIP, TXNL4B, TYMS, UBE2C, UBE2S, UBE2T, UBTF, USP1, VPS13A, VRK1, WDHD1, WDR54, WDR62, WRAP53, XRCC2, YEATS4, ZBTB17, ZC3HC1, ZCCHC4, ZFAND2B, ZGRF1, ZKSCAN3, ZKSCAN5, ZMYM1, ZNF100, ZNF136, ZNF14, ZNF26, ZNF273, ZNF302, ZNF367, ZNF484, ZNF557, ZNF620, ZNF670, ZNF682, ZNF695, ZNF70, ZNF714, ZNF724, ZNF736, ZNF75D, ZNF76, ZNF85, ZNF90, ZNF92, ZNF93, ZW10, ZWILCH, ZWINT

Column: mmc4.xlsx-Sheet1-Unnamed_8
Genes (44): ATP5F1E, ATP5MC2, C6orf62, CCT5, CD63, CHD2, EIF4A2, FAU, HNRNPA2B1, HSP90AA1, HSP90AB1, HSPA8, MATR3, MYL6, NDUFA1, NDUFA13, NDUFB6, NEDD8, NEDD8-MDP1, NUCKS1, PABPC1, PABPC3, PAIP2, PCBP2, PDZD9, PFDN5, PPIG, RBIS, RBM39, RBM8A, RPL30, RPL36AL, RPS16, SEC62, SETD5, SNRPE, SNRPG, SON, SRSF1, SUB1, TPT1, TRMT112, USP34, ZNF146

Column: mmc4.xlsx-Sheet1-Unnamed_9
Genes (37): ANXA2, CD59, CDC42, COMMD3-BMI1, CSDE1, CSTB, DRAP1, EEF1B2, EIF4A1, EIF4G2, EIF5A, ITCH, KTN1, LDHA, MORF4L1, OCIAD2, RACK1, RPL12, RPL37A, RPL5, RPL6, RPLP1, RPS10, RPS10-NUDT3, RPS13, RPS14, RPS19, RPS21, RPS23, RPS3, RPSA2, SMARCC1, TMA7, WDR83OS, YWHAB, YWHAE, ZFAND6

Column: mmc4.xlsx-Sheet1-Unnamed_10
Genes (196): AAMP, ADNP, AGBL5, AHSA1, AK2, ANAPC11, ARF5, ARL1, ARPC2, ARPC4, ARPC5, ATP5F1C, ATP5MF, ATP5MG, ATP5PO, ATRAID, ATRX, BCL2L2-PABPN1, BCLAF1, BECN1, BRK1, BSG, BTF3, CALU, CAMTA1, CAPZB, CCT6A, CD47, CERS2, CFL1, CHURC1, CHURC1-FNTB, CLIC1, CLIP1, CLTA, CLTC, CNPY2, CNTD1, COPS6, COPS9, COX6A1, COX7C, CTNND1, CTSD, CYCS, DAP3, DARS1, DBI, DDA1, DDB1, DDX42, DGUOK, DPY30, DSTN, EID1, EIF1, EIF2S1, EIF4E, EIF6, EPRS1, EPS15, ERP29, EWSR1, FAM120A, FAM133B, FAM177A1, FKBP3, FTH1, FXR1, GABARAP, GAPDH, GDF9, GNG10, GPANK1, HM13, HNRNPA1, HNRNPH1, HNRNPK, HNRNPM, HNRNPR, HSPE1, HYPK, ITGB1, KDELR1, KDELR2, KIAA1191, LAPTM4A, LARP1, LSM10, M6PR, MAN1B1, MCTS1, MICOS10, MLF2, MMACHC, MORF4L2, MRPL47, MRPL51, MRPS23, MRPS7, MYL12A, MYL12B, NAA10, NDUFAB1, NDUFS4, NDUFS5, NELFCD, NOL7, NSA2, OAZ1, OST4, OSTC, P4HB, PAPOLA, PDCD5, PDCD6, PET100, PFDN2, PGK1, POLR2A, PPP1CA, PPP1CC, PPP4C, PRDX1, PRDX2, PRELID3B, PRKAR1A, PSAP, PSMA3, PSMA4, PSMA7, PSMB3, PSMB6, PSMC6, PSMD11, PSME1, PSME3, PTBP3, RAB6A, RAD9A, RAN, RAP1B, RBM26, RBM34, REEP5, RELA, RLIM, RPL17, RPL17-C18orf32, RPL9, RPS15A, RPS20, RPS27A, RPS4X, RTN3, SARAF, SCAF11, SEC61B, SEC61G, SELENOH, SELENOT, SERINC3, SET, SLC25A5, SLC44A2, SMIM26, SNRPD3, SPATS2, SRP19, SRSF6, SSBP1, SSR1, SURF4, SYPL1, TAPBP, TARDBP, TCP1, TMBIM6, TMEM258, TMEM50A, TMEM59, TOMM5, TOX4, TPI1, TXN, TXNDC17, UBA52, UGCG, UQCR11, UQCRB, UQCRQ, VDAC1, VMP1, WAC, YME1L1, ZC3H15

Column: mmc4.xlsx-Sheet1-Unnamed_14
Genes (146): ABCB7, ADH5, ADSL, AMOTL2, APEX1, BANF1, BAX, BUB3, CBX3, CCNC, CCND1, CCT5, CLPP, CRABP2, CSE1L, CSRP2, DAP3, DARS2, DBF4, DDX18, DEK, DLAT, EEF1E1, EEF2, EIF2S3, EIF4A1, EIF4B, ERP29, EXOSC7, FARSA, FBL, FH, G3BP1, GART, GEMIN6, GMNN, GNL3, HADH, HAT1, HDAC1, HNRNPA1, HSPA14, HSPA9, IPO9, JPT1, KGD4, KLF11, KLF4, KPNA2, KPNA6, KRAS, LSM4, MAPK13, MCM7, MRPL11, MRPL13, MRPL15, MRPL16, MRPL37, MRPL39, MRPL4, MRPS17, MRPS18B, MRPS2, MRPS28, MRPS30, MRTO4, MSH2, MTF2, MYC, NASP, NCBP2, NDUFAB1, NDUFS2, NIP7, NIPSNAP1, NLN, NME4, NONO, NTHL1, NUCLEOLIN, NUDCD2, NUP107, PARP1, PDCD2, PDHA1, PDIA4, PHB1, PHC1, PHF5A, POLR3K, POP7, PPM1G, PPP4C, PRMT1, PROM1, PSMB5, PSMB6, PSMD14, PSME3, PUS1, RAD23B, RCC1, RCC2, RNPS1, RPP40, RRM1, RUVBL1, SDHC, SDHD, SEPHS2, SERPINH1, SET, SLC2A1, SNRPA1, SNRPD1, SNX5, SQLE, SS18, SSB, STIP1, STOML2, SUMO1, TCF7L1, TCOF1, TEAD2, TERF1, TGIF1, TGIF2, TIMM44, TIMM8A, TP53, TRIP6, UBE2G1, UBE2V2, UGDH, UQCRH, UTP18, VBP1, WBP11, WEE1, XPO1, XRCC5, YAP1, YY1, ZNF22

Column: mmc4.xlsx-Sheet1-Unnamed_15
Genes (56): ALDH7A1, ATP5PF, ATP5PO, BTF3, CKS1B, COX5B, CTNNA1, CYCS, DTYMK, EBNA1BP2, ECHS1, EIF2S2, EIF4EBP1, ENO1, ETFA, FDPS, GLO1, GNPDA1, HSPE1, IARS1, LSM5, LYPLA1, MTHFD2, NAP1L1, NDUFA11, NDUFA9, NDUFB7, NDUFB8, NME2, NT5DC2, PA2G4, POLR2F, PRDX1, PRPS1, PSMA7, RPA3, RPL10A, RPL13, RPL22, RPL27A, RPS12, RPS16, RPS19, RPS23, RPS27, RPS3, RPS5, RPS8, RPSA, RUVBL2, SLC25A5, SNRPA, THOC3, TIMCC, TIMM13, TIMM8B

Column: mmc4.xlsx-Sheet1-Unnamed_19
Genes (36): ADSL, BCAT1, CCND1, CCND2, CDKN1C, CSRP2, CTSC, EBNA1BP2, EIF2S2, EIF4A1, ELOVL6, ENO1, GJA1, GNL3, HDAC1, MID1IP1, MYC, NAP1L1, NIP7, POLR2F, RAB34, RPL10A, RPL13, RPL27A, RPS12, RPS16, RPS19, RPS3, RPS8, RPSA, TEAD2, TIMM8B, TRIP6, WBP11, YAP1, ZNF22

Column: mmc4.xlsx-Sheet1-Unnamed_20
Genes (106): ABCB7, ADH5, APEX1, ATP5PF, ATP5PO, BANF1, BAX, BTF3, CBX3, CCT5, CLPP, COX5B, CRABP2, CTNNA1, CYCS, DAP3, DDX18, DHX9, DPP3, EEF1E1, EIF2S3, EIF4B, ERP29, ETFA, FDPS, FGFR1, FH, GART, GLO1, GNA14, GNPDA1, HAT1, HNRNPA1, HSPA14, HSPA9, HSPE1, IPO9, KGD4, KLF4, KPNA6, LSM10, LSM2, LSM5, LYPLA1, MAPK13, MRPL13, MRPS17, MRPS18B, MRPS28, NCBP2, NDUFA11, NDUFA9, NDUFAB1, NDUFB7, NDUFB8, NDUFS2, NIPSNAP1, NME2, NME4, NONO, NT5DC2, PA2G4, PABPC1, PARP1, PDHA1, PDIA4, PHB1, PHC1, POLR3K, PPP4C, PRDX1, PSMA5, PSMA7, PSMB5, PSMB6, PSMD14, PSME3, RAD23B, RPL22, RPS23, RPS27, RPS5, RUVBL1, SDHC, SEPHS2, SERPINH1, SET, SLC25A5, SNRPD1, SQLE, SS18, SSB, STIP1, STOML2, SUMO1, TCF7L1, TERF1, TIMCC, TIMM13, TIMM8A, UBE2V2, UQCRH, UTP18, XPO1, XRCC5, YY1

Column: mmc5.xlsx-Sheet1-Unnamed_2
Caption: activity of SIN3A and OCT4, in line with our DNA methylation findings (Figure 4E; **Table S5**)  Table S5. Expression Modules Enriched in Patient-Derived CTC-Clusters (Blue, Gray), Single CTCs (Turquoise, Brown) and Xenograft-Derived CTC Clusters (Green, Yellow), Related to Figure 4
Genes (238): ALX3, ARID3A, ARID5B, ARNT, ARNT2, ASCL1, ATF1, ATF2, ATF3, ATF4, ATF5, ATF6, ATF6B, BATF3, BDP1, BHLHE40, BHLHE41, BMAL1, BORCS8-MEF2B, BPTF, BRF1, CBFB, CDX2, CEBPB, CLOCK, CREB1, CREB3, CREB3L1, CREB3L2, CREM, E2F1, E2F2, E2F3, E2F4, E2F5, E2F6, E2F7, E2F8, EHF, ELF1, ELF2, ELF3, ELF4, ELF5, ELK1, ELK3, ELK4, ERF, ERG, ESRRA, ETS1, ETS2, ETV1, ETV2, ETV3, ETV4, ETV5, ETV6, ETV7, FEV, FLI1, FOXA1, FOXA2, FOXA3, FOXC2, FOXD1, FOXD2, FOXF1, FOXF2, FOXI1, FOXJ1, FOXJ2, FOXJ3, FOXK1, FOXM1, FOXO1, FOXO3, FOXO4, FOXO6, GABPA, GABPB1, GRHL1, GRHL2, GRHL3, GTF2IRD1, GTF3C2, H2BC15, HAND1, HAND2, HELT, HES6, HEY1, HEY2, HEYL, HIF1A, HLTF, HNF1A, HNF1B, HNF4A, HNF4G, ID1, JDP2, JUN, JUNB, JUND, KLF14, KLF17, MAX, MEF2A, MEF2B, MEF2C, MEF2D, MITF, MLX, MLXIPL, MNT, MXD1, MXD3, MXD4, MXI1, MYBL2, MYC, MYCN, MYF5, MYF6, MYOD1, MYOG, NANOG, NFIL3, NFYA, NFYB, NFYC, NHLH1, NMRAL1, NPAS2, NPDC1, NR1H2, NR2C2, NR2E3, NR2F1, NR2F2, NR2F6, NR3C1, NR5A1, NR5A2, NRF1, OLIG1, OLIG2, OVOL2, PAX4, PBX3, PDX1, PGR, POLE3, POLE4, POLR2A, POLR3A, POLR3G, POU1F1, POU2F1, POU2F2, POU2F3, POU3F1, POU3F2, POU3F3, POU3F4, POU5F1, POU5F1B, PPARA, PPARD, PPARG, RARG, RFX1, RFX2, RFX3, RFX4, RFX6, RFX8, RORA, RORB, RORC, RUNX2, RUNX3, RXRA, RXRB, RXRG, SF1, SHOX2, SIN3A, SMAD1, SP100, SP140L, SP2, SP3, SP5, SP6, SP7, SP8, SP9, SPDEF, SPI1, SPIB, SPIC, SREBF1, SREBF2, SRF, STAT1, TAF1, TAF7, TAL1, TAL2, TBP, TCF12, TCF3, TCF4, TF, TFDP1, TFDP3, TFE3, TFEB, TFEC, THAP1, TP53, USF1, USF2, VDR, XBP1, YBX1, YY1, YY2, ZBTB14, ZBTB33, ZNF143, ZNF35, ZNF362, ZNF384, ZNF513, ZSCAN10
